Paper: PMC9587401
Source: Rummagene, which extracts columns of genes from supplementary tables. Genes are given as human symbols even where the study used another organism, and not in the table's order.

Column: main.nxml--Participant_ID
Caption: and 18 mothers were enrolled. Most patients were diagnosed with leukemia or brain tumors (**Table 1**)  Demographic data of childrenC1C2C3C4C5C6C7C8
Genes (6): C7 C4A C2 C6 C3 C5
